Paper: PMC9932925
Source: Rummagene, which extracts columns of genes from supplementary tables. Genes are given as human symbols even where the study used another organism, and not in the table's order.

Column: fonc-13-1080910.nxml--Chemokines_Receptors
Caption: CXCR5 (Cor = -0.211), CXCR6 (Cor = -0.26) and CX3CR1 (Cor = 0.187) ( **Table 1**)  Correlation analysis between the expression of HIF1AN and Chemokines & Receptors in breast cancer at TISIDB datasetsCCL2CCL3CCL4CCL5CCL7CCL8CCL11CCL13CCL17CCL18CCL19CXCL8CXCL11CXCL13CXCL16XCL1XCL2CCR1CCR2CCR5CCR7CCR10CXCR3CXCR4CXCR5CXCR6CX3CR1
Genes (27): CCL11 CCL13 CCL17 CCL18 CCL19 CCL2 CCL3 CCL4 CCL5 CCL7 CCL8 CCR1 CCR10 CCR2 CCR5 CCR7 CX3CR1 CXCL11 CXCL13 CXCL16 CXCL8 CXCR3 CXCR4 CXCR5 CXCR6 XCL1 XCL2

Column: Table_1.docx-0-Gene_markers
Caption: cells, were examined. Results showed that HIF1AN was particularly strongly correlated with TILs ( **Supplementary Table 1**)  Click here for additional data file
Genes (43): BCL6 CCL2 CCR7 CCR8 CD163 CD19 CD2 CD3D CD3E CD68 CD79A CD86 CD8A CD8B CTLA4 FOXP3 GATA3 GZMB HLA-DPA1 HLA-DPB1 HLA-DQB1 HLA-DRA IL10 IL13 IL17A IL21 IRF5 KIR2DL1 KIR2DL3 KIR2DL4 KIR2DS4 KIR3DL1 KIR3DL2 KIR3DL3 LAG3 MS4A4A STAT1 STAT3 STAT4 STAT5A STAT5B STAT6 VSIG4
